Paper: PMC11001998
Gene lists read by software from the paper's tables and supplementary files (Rummagene). Names were converted to human gene symbols, whatever the organism studied; row order is not kept.

Column: 41598_2024_Article_58394.nxml-Table_1-Target_GeneID; 41598_2024_Article_58394.nxml-Table_3-Gene
Genes (15): ADRA2B ADRA2C ADRB3 CCR1 CCR5 CHRM4 CHRM5 CXCR1 DRD3 DRD5 HCRTR1 HTR1B HTR2C OPRK1 SSTR1
